Paper: PMC8365665
Source: Rummagene, which extracts columns of genes from supplementary tables. Genes are given as human symbols even where the study used another organism, and not in the table's order.

Column: PIM-43-e12842.nxml--Primer_name
Caption: used for qPCR. The primers used for gene expression analysis were listed in Table **1**  The primers used for gene expression analysisOAS1AOAS2DSRAD/ADAR1MX1HSP70ORF2DEPPHMGB3IL10JAK2STAT1HSP90aβ‐actin
Genes (8): DEPP1, HSPA1A, JAK2, MX1, STAT1, OAS2, IL10, HMGB3
